Gene lists read by software from the paper's tables and supplementary files (Rummagene). Names were converted to human gene symbols, whatever the organism studied; row order is not kept.

Genes (1981): DNAJC16 PJA2 NOL7 HMMR MGP RALYL RHBDL2 CENPP PIEZO2 MTIF2 CD83 LY96 EBF1 ADRB2 ZNF212 PEG10 ZSCAN22 TIPARP TNC SRD5A2 STOX2 MIS18BP1 PTGS1 MOSMO LARS1 GM2A TGFBI MIER1 CAMKMT MAPK14 RBM45 NUP133 VAPA NAP1L1 PDCD4 GALNT5 GUF1 SHH CACNG4 MAGEC1 ANKRD17 PGRMC2 PIK3CA HIGD2A GNA12 CAST GLRA2 CALM1 GTF2A1 PDCL PLXNA4 TRPC7 NECAP2 STC2 PRLR CWC22 FAM117B NDUFAF4 NSMAF DHRS3 ITGB3BP CCNG2 TRIQK SLC39A10 GALC C1QTNF9B PARM1 CLEC16A C1orf116 FSIP2 POLR3F PMPCB H2BC26 LRATD1 RNF217 STRN ZSCAN20 ANO1 TENT5A TBP MRPL18 DCHS2 KIT ABCF2 SPECC1 HAPLN2 CABYR TMEM45B CNTN3 TTK PHF6 TMOD3 RAD54B B3GALT2 JPH1 IKBKE NAA20 PNPT1 FGFBP1 GPR87 STK3 SVIP ADORA2B VAV3 NIPSNAP2 GLRX3 ARL14 ART4 ZSWIM2 NUDT21 SLC1A3 TAF7 UQCRB HHAT ACMSD SRP72 HNRNPU VEGFC MARCHF10 FABP5 KIF2C THAP1 FAM124B ZNF385B ARID5B ARL4A FMR1 DAB2IP TPP2 QKI ZNF337 UBE2U MAP3K7 UTS2B BKGD USP22 INTU ANGPT2 TIAM2 DHX15 PRKG2 PKN2 CYP2R1 PTER DENND1A CA8 MSMO1 ATP8B1 PHLDA3 GDAP1 TBC1D2 BCAT1 MYH3 CTXN3 FAM135B RFX7 PADI1 PHKG1 CRTAM STAB2 ADGRF5 BCKDHB NANS NDUFV2 RANBP9 IARS1 PAICS RBBP5 DCC H2BC5 DYNC2I1 ACTRT1 ADAM32 TP53BP2 MTMR1 RASAL2 E2F7 SF3B1 SLA ABCA10 TRIML1 ZNF704 UCHL3 UMAD1 CCN1 MEF2C CRB1 WDR64 LRRC30 MDFIC GOLPH3 FOXN2 RALGAPA2 HAO1 LRFN5 CXCL6 TTC14 PUS10 SLC22A3 POC1B KCND2 ADPRHL1 RASA4 ROR1 PDE1A GOLGA5 ANKRD44 DAB2 TSPYL4 PLEKHG4B PARP11 EGLN1 SLC30A7 SAP30 ERCC5 ALG3 CLDN12 C2orf66 SF3B5 XCL1 WNK2 PDE11A ST8SIA4 ZNF624 EIF2AK3 RAD23B SASH1 ADGRL2 SPATA7 GOLT1B KCNA4 AHSG TMED7 TBC1D1 TRIO NBEA SNTG1 FBXO4 EPHA4 FAR2 UQCRHL ZNF329 KDM5A S1PR3 SMG7 EXOC6B PLG RD3 AKR1B10 TMEM242 SPRING1 EDRF1 RAD51AP1 GRID2 DKK2 LRRC17 SENP2 FGF13 CCNE2 MR1 ACSL5 TMEM218 TCEANC2 EFNA5 CEPT1 COL11A1 PTBP2 KLF4 C6orf141 CA13 AGR3 ZBTB6 IMPA1 GLCCI1 RPL39L PPP2R5E FLRT2 CITED4 ARV1 GEM RPS6KA2 DCUN1D5 HMGCS1 MRPL19 TTC4 GSTO2 TCERG1 KCNU1 CAP1 FRK STMND1 PRKCE RASSF6 GPD2 RUMY1 ADGRL3 MAK16 SERPINB5 PLXNA2 DOCK10 RASSF5 ERICH1 HDAC9 FGD4 MCMDC2 LAMC1 RUFY1 SEH1L RWDD1 PICALM ST6GALNAC4 ARHGEF19 CRACD LIPF NALF1 THUMPD1 KIF13A RTN4 CTSO KLF10 S100A11 RNF20 LSM8 ZNF749 CFAP61 GALNT7 STAG2 SH3RF2 ZNF462 SPIDR PRR16 MFSD8 ZBTB26 ZNF587 SLC25A46 TM2D1 CPNE4 PCNX2 PGM2 ASPH EBAG9 SLC30A1 MED21 PAM HMCN1 NR2F2 FGF5 RDH10 SLC35F3 G2E3 SLC8A1 GABRB1 COMMD6 THRB SCOC PTPRM USPL1 LOX PEX2 UTP3 HES1 CAVIN2 FAM161A ERCC4 KLLN BRIX1 AGTR2 LEKR1 OBI1 FRRS1 VMA22 DDX5 TIGD4 MOBP ZNF331 MLF1 DENND1B GDNF ORC5 SLCO3A1 EFR3A OPRM1 EGFLAM LTBP1 CASQ2 BCLAF1 GATA3 RIMOC1 SPTLC3 SH3YL1 MPP1 KCMF1 STAM2 AKIRIN1 SOX2 PDLIM7 EXO1 AGXT2 KIAA0586 SRFBP1 ST6GAL1 ADGRF4 GJB4 MAL2 SPANXC ZNF530 RPL37 MLPH TRIM42 NADK2 PXDN ASF1A SYT1 HTRA4 CCDC85A DDX47 CNOT8 MOB1B PAK2 IL1RAP RPL22L1 STIM2 VRK2 FLRT3 NSG2 MMD DERA SNX5 PELO NSA2 RMND1 CREB3L2 GORAB ITGA4 RAB1A SLC16A7 PTTG1 RIDA RRM2B INSYN2B ZFHX4 BACH2 TIMM17A COL5A2 SLC35A1 F8 ZNF695 PGK1 TRAF5 TXNDC2 LRRC27 TSPAN9 RBM12B ZFP37 ENPP3 CD46 CCDC141 TMEM63A MTFR2 SLC41A1 C8orf44-SGK3 GABBR2 GOLGB1 RIPK2 TUSC3 TRAF2 NT5E TMCC2 TBC1D7 PRDM9 C11orf58 ZMAT3 CC2D2A PKIB DDI2 UQCC6 MAGEA4 TRMO WARS2 HNRNPD CHCHD3 FAM3C CCDC15 SECISBP2 ZNF804A GJB3 SLC33A1 TRA2B GZF1 RRBP1 MANEA RGS3 ITPRID2 H4C16 PARD3B PKP2 ATXN7L3B BMAL2 RBBP6 FEM1C ATP6V1H ELAVL2 VWDE IGF2BP2 PLRG1 TRIM55 HIBCH HS1BP3 CD109 MARS2 LAPTM4A STPG4 FTMT PKD2L2 S100A10 LIFR IMPA2 GRHL1 INTS8 NET1 ESRP1 LYPLA1 MYCBP2 CCN4 NABP1 NKX2-4 CASP9 FRG1 POU3F4 FGF2 XKR9 HYLS1 KLRK1 IBTK UTP11 RTL10 DIRAS3 TRIM59 XPA SMYD3 ZNF280C FHIP1A DNAJC19 MGAT4C PHF14 GJB5 NUP35 CPA6 WNT9A SEMA5A C9orf43 RALBP1 ZNF827 LCORL FAM135A ADGRA3 CMBL XPR1 UBE2D3 TRUB1 RAB14 INTS10 SOD3 SMCR8 SPRTN ACTL6A TACR1 TLR5 NBN CEP192 PIK3CB COMMD2 MBNL1 PLSCR1 WDR35 KCNH7 CD55 PWWP2A ALDH3A2 DNAJC2 MTTP WWTR1 CDC42EP3 PPP1R15B BST1 STAT1 DDAH1 EPB41L2 FGB DIMT1 PPM1K FAM227B DCBLD1 YTHDC1 TBX19 MMADHC OSCP1 HOOK1 ITGAV RARRES1 POM121L12 STRIT1 COLGALT2 CLVS2 OXCT1 KIF21A OR13A1 TMLHE CTAG1B ENO1 XPNPEP1 KIF25 JAKMIP2 HK2 KRR1 SLC4A4 MCUR1 DNAJC27 SACK1A CCDC185 TENM2 ALKAL2 STARD13 CLDN1 ASAP1 PRICKLE1 ADAMTSL3 PLCL1 PHF19 DCTN4 H2AJ TMPRSS15 SPRED2 RNF139 SLCO4C1 PTPN6 FANCM PLEKHG1 ST3GAL1 CDH18 TWSG1 XIRP2 PREP PHKB TEX15 SPATA31C2 PIGL LGALSL RHPN2 LAMB3 ADRB1 RFC4 ENPP1 FETUB BMAL1 IFT70A DARS1 STX18 LBR DNAH7 CPEB4 DNAJC10 MZT1 ASH2L SDK1 JAKMIP3 CETN2 DPYS MDM4 AP4B1 FBXO32 SATB1 CALCRL CDH6 WDR36 SP4 RC3H2 RASGRP3 ABHD12 ZHX1 SP8 SLC31A1 RGMB ENAH UBR5 DBT SPDL1 NUP155 FABP6 NAB1 NEK10 SPRR2E GPATCH11 MCCC1 DCAF16 GPC3 ZBTB17 PHKA1 NUF2 CFHR2 AMBP EREG TRAF3IP2 TSPAN19 CTSV CTTNBP2NL FAF2 ZNF365 SIM1 TMEM67 ETNK1 COX7C C12orf60 CDH20 P3H2 PIBF1 C2CD4A NPM1 MEIS1 SRBD1 CAMSAP1 PRAG1 MRRF TBL1XR1 COG2 MAP2K3 EXOC8 PAG1 ATAD2 FSAF1 ITPR1 CCDC39 CHCHD2 HSPA13 CLN8 TOX SHPRH CLIP4 PLCB4 H2BC11 MACROD2 GJA1 HECTD1 INPP5A BCL6 MUC20 ORC3 CACNA2D1 JAK1 DIAPH1 KIFAP3 ZSWIM6 NIPBL ADHFE1 SPARC SHANK2 H2AC6 CTNNBIP1 SYCE1L ERBB4 TSPAN14 AREG SNRPE RHOU CDK14 CD28 EIF2B5 TAPT1 CHI3L2 ARHGDIB FAP KIF20B MAP2 TNFRSF21 GRAP NOL11 TCEA1 SFRP1 OCIAD1 LDAH TXK NEK1 C1orf87 SLC44A1 RBMS1 CDH12 ZNF140 KIF16B RAD51AP2 NFIA NKAIN3 RGS7 MPRIP KLF5 ARHGEF10L SLC10A7 PTGER4 KANK4 SYT10 TRAF3IP3 MRPS28 CCSER1 PDHA2 CDK6 ACTBL2 UGGT2 PRKAB1 DCP2 RUMY4 FAM228B SH3TC2 IER5 CNEP1R1 NME7 ZNF460 SIK2 FBXL4 TRAPPC12 USP10 AGPS PJVK HINT1 PTX3 VIRMA UBLCP1 NBPF14 SLIT3 NPR3 KAZN ASB5 IRAK1BP1 EMC2 TFB1M CALU POLR1F SKA2 FAM110C BBS12 VIM ASNSD1 PDGFD FOXA2 UBE2E3 SEMA3A JADE2 ZNF782 KCTD8 SLAIN2 DNAJC5B PPP1R1C CLXN PMS1 SUCNR1 TCF7L2 ANKRD33B POFUT3 USP25 MTFR1 TUFT1 MBOAT2 MCC MTERF2 ARLN TRPS1 CFAP418 FBXL13 STAT4 MYL12A CSNK1G3 BRINP3 SPATA4 ROCK1 IPCEF1 YARS2 STK17B TGDS CNGA2 RGS2 VPS35L LARP7 CTH ETV5 CCDC59 SPINK14 PPP4R1 CNOT12 AFG3L2 TADA1 TMEM220 RFTN2 ODR4 PRKAB2 HSPE1-MOB4 NMD3 TMEM161B CFAP184 BTC AUH LRIF1 DEPTOR CGA NEK2 CXXC1 SLC6A15 TASP1 MDGA2 SFR1 SYK FXR1 ADGRG4 PDLIM5 PRADC1 KCNJ2 GRIA1 H2AC7 MKLN1 BTBD3 SULT6B1 GRHL2 KHDC4 SLC2A13 CTNNA2 MCAT SLIT2 CNTRL BTBD7 TEX26 RAI1 ERICH3 C10orf143 GABPA THAP5 ZNF850 NUDCD1 IQUB MAP2K4 SLC25A28 CDRT4 PDCD10 STK38L PNPLA4 CHMP2B ZNF543 AMOT FADD ZFAND1 RPL30 MYO9A ZNF596 CYP7B1 HAS2 NEMP2 FER METTL21A MAP3K13 C5orf46 FOXE1 PCLO C2CD4D DDX60 DKK1 FBH1 ZBTB14 RIN2 HMGB2 APOBEC1 ZNF648 TM4SF18 CAV2 KCNJ12 FGGY CDRT15 BRWD3 FSTL5 CNGB3 PCDH7 ZNF687 KLHL38 ZNF407 ARID1B INPP4B METTL14 PCCB SDE2 KLF6 SPOCK1 TMPRSS11F C4orf51 KRAS NUDT12 AKAP10 NMT2 AMACR DDX18 BDH1 PPIP5K2 PCMTD1 AHR ZNF860 DHRS7 RTN4RL2 YTHDF3 SMC6 ASB17 GLS BANK1 THOC2 TBL1X SNX16 METTL15 UBB PRPSAP2 ALG5 DISP1 DOCK7 MIGA1 SPTLC1 ZNF286A ELAC2 BMP5 CEP128 SLITRK5 LYN CCN2 SORCS1 EYA1 TRIB2 OSBP EIF2A COX18 PBX1 STYK1 SGIP1 RERG TM9SF2 ZBBX C1orf74 EPGN FBXO28 RNASEH1 CTSC ASB3 ABCA1 ZZZ3 COPS5 CCNI NDRG1 SUPT7L TVP23B FAM120AOS ICE2 L3MBTL1 FAM114A2 ELOC RELN PDSS2 NIPSNAP3A SCEL ZC2HC1A LMTK2 ANKRD62 RGS9 RGS17 KCNK2 SCG2 CDC42SE2 DUSP19 CCSER2 TMEM18 BHLHE41 TBC1D15 CLN5 VIT PFKFB2 PPP1R21 KLHL6 SPOPL AK5 SEPTIN14 HECW2 GEN1 LCA5 LDHB COMMD8 DGCR8 SDHAF3 SPINK5 ABRA LPGAT1 ASB7 PSMA5 POLI METTL4 SMC4 PACRGL ZBED11 PARN NEGR1 GFM1 MFAP3L EPB41L5 S1PR1 DAOA PUM2 OXR1 XXYLT1 DUSP5 KCNK17 PRND TTC23L PSMG2 STK10 PAX7 PXDNL ISOC1 SF3B4 RGPD1 MRPS30 STXBP3 MSANTD4 EFCAB14 VWC2L ANKRD12 RAB2A SCHIP1 BICC1 LRRC8D FANK1 RAI14 EHBP1 ZFPM2 ZNF692 GREB1L RARS1 CXCL8 RFPL4B ZNF468 LRRTM3 ARPC5 SIPA1L2 ELL2 CTSB HAPSTR1 AKNA ANXA2 DDX1 C6 SMIM30 CETN3 RNF182 TMEM106B PKIA ICE1 KMT5C PRB4 LRRC69 PRKAA2 TMEM64 MITF DEPDC1 TDP1 VWF LIPK RNF13 ERMARD SLC47A1 MRE11 ASPM PLCZ1 LBH NCOA7 FKBP3 BCL10 ABLIM1 DLX6 BNC1 HLX BRIP1 EGFR CCDC112 HMGCR RUNX2 DNM1L USP1 DAAM1 TP63 ROBO1 C5orf58 PYDC2 TUBE1 AGA F3 H4C8 LMX1A DNASE1L1 MTHFD2L MKKS HBP1 MFN1 LDOC1 SELENOF HNRNPA0 LEPROT OR2B2 VOPP1 CHSY3 UFD1 ADAM12 MRPS33 FUT9 NPFFR2 TAS2R14 KCNIP1 MTMR12 MRGPRX2 GPR63 ATP6V1G3 FBN2 SPCS3 CAVIN4 PEX5L PCDH10 STRAP H3C6 PGBD2 MRPL33 TRIM32 ENKUR NEK7 SOX17 CDKAL1 DICER1 RABGAP1 ANK2 UBE2T PCDHAC2 CR1L THSD7A EDEM3 ANKH RGS20 NCEH1 RNF144B ADGRF3 LUZP2 IDO2 BHLHE40 RP1 UTP25 DNAH5 MID1IP1 TSPAN12 FKBP7 ATP11B RTP1 H2AC15 TMEM230 HS3ST3A1 CDK17 COQ8A GLYAT DLG1 NOG PNISR FEZ2 TTC33 KMO MAML3 MTCL1 TBX18 PAIP2 IL7R DPY19L4 SVOPL PRKRA C7orf25 ATP13A4 MED27 AP3M2 DRC10 MB21D2 DSE ELK3 BFSP2 CNKSR3 USP53 RBPJ WNK1 ZSCAN5A DROSHA PPP4R3B ZNF697 MRPL22 THG1L ITPRIP THRAP3 KIF4B CLCN3 PLB1 PDE6A LEPR DLC1 GCNT4 EML6 INAVA GSN KCNH1 ESYT2 USP5 ALK EIF4A2 ZNHIT6 TEX14 PSPH RPS6KA5 TBC1D19 PCYT1A PLA2G4A DGKB TRAM1 MBP IGSF1 CCDC77 OSBPL6 PLLP TSPAN5 RACK1 USF3 CANX PPM1B LAMA4 NOCT HMGB3 CCDC169-SOHLH2 GADD45G SCLT1 OSBPL9 SMARCA5 SKAP2 SERPINB2 NOA1 STIL DHRS7B TOR1AIP1 CAMK1G NAALADL2 DCLK1 PLCXD3 CCNG1 CAPN8 CENPW LAMC2 LURAP1L STN1 SCN9A SLC35B4 PDP1 KITLG TMTC2 GALNT10 WDR70 URI1 IGF1R NRG1 ARL14EP TSPAN2 SEC23IP MRPL50 TRIM6 GDA PITPNC1 AKIRIN2 PSMB7 RGS4 LRRC8B CDC14A STARD3NL SLC45A1 TES PRSS38 ST18 MCTS1 LARP1 IL23R ZNF672 MMP16 PSKH2 BCHE SERTAD2 RXRG SRPX2 DUSP6 SS18 OTOL1 RPS12 EEF1A1 IMMT ERBIN TGFBR2 MSH4 SSPN TYW3 LYRM7 FKBP15 ULBP3 MYSM1 LRRCC1 ACBD6 C3orf52 MYO1B SLC25A3 GADD45A HNMT DCTD UBXN2B LMBRD1 SWT1 COL19A1 MECOM OR2V2 ZNF716 RHOBTB3 ZSWIM7 GAS1 LDHA ADGRL4 ITPR2 ZBTB18 SYN3 AHCYL1 PAIP2B TAF2 ARMC1 CREB1 MLH1 TRAPPC9 ADGRV1 SHISA6 CYCS LRRC40 ETV1 IRF2 MYLIP SMPDL3A TMED7-TICAM2 CLMN ZNF507 MGST3 ERCC8 TTN STT3A LIF PHLPP1 CUBN USP13 IPO8 GAS2L3 MAP6D1 SH3GLB1 PBX3 EXOC1 KLHL32 SEC61G MMUT TNFSF8 SND1 HS3ST1 GLO1 ABLIM3 SOSTDC1 ZNF287 PHLDA1 RCOR3 RYR2 IPPK DDX59 OR4D9 EML4 RAP2B XDH MSX2 RPEL1 TINAGL1 ABCD2 TXNL1 JARID2 CCNA1 PGAP1 SNX30 ARHGAP29 GUK1 RIOK2 NMBR WWC1 SPRY2 KIAA2013 WDR26 DERL1 FAF1 CADM2 MRPS17 MGST1 UFSP2 ARL6IP6 NRP2 NALCN TARS1 SMC2 FAM8A1 PTGS2 UBE2E2 SCYL3 TMX4 GNG5 CRPPA KANSL1L FGF12 SRP9 CKS2 CLDN20 CAPN2 MDH1 ALG10B LPIN1 CFAP299 UBTD2 CACHD1 POSTN EPHA5 COQ10B SAGE1 SPART PTN ZNF484 SLITRK6 TMEM41A TRIM16 RTP4 OR5AK2 TRIM41 SINHCAF SPMIP3 TSC22D2 MAGEF1 RAB10 TACSTD2 ZFAT FBP2 TOPBP1 CYRIB IBA57 SKP2 TRIP13 FANCC COQ3 SLC4A7 MRPL15 SMNDC1 NLGN1 PRPF18 CBR4 LPP NT5C1B TM4SF1 NASP EPS8 LMO7 TTI2 YWHAZ TCOF1 EPM2A HNF4G DNAJB4 SH3PXD2A DUSP10 AK2 C6orf118 ARL14EPL FXYD4 GRAMD2B ZNF444 CD2AP MIMS1 MID1 ITGB8 TUBB6 OR8B8 GALNT13 PAWR CDRT15L2 TEX48 KHDRBS3 ANKIB1 PSMA3 ARMH1 HINT3 TMEM207 PDE10A PPP1R12B ARHGAP32 NOX3 ARHGEF26 TDP2 NDUFB5 CHMP1B ALAD AZIN2 KRABD3 APLN CPNE8 PPP1R3A MRPL1 ARRDC4 XRN2 MXI1 RAG2 MAD2L1 TFPI ST6GALNAC3 CASP8AP2 PDE4B ZNF133 IQCJ-SCHIP1 TXNRD1 CENPU ALOX5AP KAT14 HHIPL2 FAM184A SPHKAP RAP2A PLAT NR3C1 ZNF91 SYNE1 ADGRF1 ATF2 PTPRK OMA1 DTL FH DKC1 CYP4A22 USP38 WDR77 SEM1 LAMA3 YBX3 GPC4 ACBD3 FGFR1OP2 KIN TPRG1 SEMA4D NDUFC1 ALG10 RPE65 KCTD16 ZNF18 TNFAIP8 SPHK2 CTAGE1 ELK4 ZBTB38 RHOB FSBP PRRC2C KLHL29 CRYZ RXFP3 WDR75 ZNF277 FBXW11 GRAPL KCNC2 TERF1 EPHA3 CPLANE1 RGS8 RMDN1 RNF145 MAP3K5 BRCA2 PPP3R1 AGPAT4 SNTB1 SOX9 LHCGR CDC7 DNAJC21 TRIM7 RDH14 ZHX2 UFM1 TMPRSS11D ZNF185 SUMF2 ADPRM RBM7 EFEMP1 EIPR1 RELL1 GTF3C3 CYP2E1 RBM27 REXO2 NECAP1 VXN TMEM68 MACC1 TMEM168 AMN1 KNDC1 THUMPD2 ZBTB10 NBAS SPIRE1 TMEM244 RAD18 AGPAT5 MFSD2B ADAT2 EXOC5 SYCP2L SPINK1 C12orf42 TTF2 ZC3H15 ERP27 EIF5A2 TSPAN13 AADAT EMP1 MESD ATP6V1G1 C5orf34 GNL2 MON1B GKN1 GNG12 QSOX1 AIRIM ZNF678 CCDC90B SCMH1 DCP1B RERGL ERP44 MOB4 BCAS3 RBM20 PRKACB ATXN1 CYP1B1 ACADM OSGEPL1 SLC19A2 IFRD1 COL28A1 FGF1 HEY1 MROH2B GNAL IL24 DESI2 SMC3 AAK1 FBXO38 PANK3 SETBP1 VPS8 TOM1L2 HSF2 DIO2 HIVEP2 ZNF281 TTC8 ZNF518A ZNF292 TSG101 WDR17 NFIL3 KIAA0040 SYT14 HSPA1B AGO2 PDE6D GTF2A1L FAM171B SEL1L TMTC3 CYYR1 H3-3A ARL5B SHC3 RAB31 B3GALNT1 FAM120B PGM1 TMEM144 APC POT1 CFAP43 IDS NSMCE2 PPP2R3A AOPEP PWWP2B FNDC9 PTPRQ TPD52 ARB2A DENND2A SERP1 PNRC1 DACT1 CNTN1 CCNL1 MPZL3 MSANTD3 ATOX1 LRIG2 UTRN PTRHD1 NKX3-2 BPNT2 CNIH4 MED7 TBCCD1 SREK1 DYNLT4 TPD52L1 TPK1 PYROXD1 HJV DRC8 ING3 SEC23B ARMH4 COPB2 B9D1 PRLHR GFOD1 OPA1 FANCL CLDN16 HGSNAT ZNF608 ID4 ARHGAP18 OTUD6B HNRNPH1 CA2 MAT2B RAB4A TGFA INTS7 ADRA1B UBE2W ECT2L ATM CHD2 REEP3 KCNK1 BFSP1 LRRC8C CSGALNACT1 ANKHD1-EIF4EBP3 PLPBP CDC25B SREBF1 RTP2 CDKN2B MAGOHB TULP3 ITGBL1 GALNT2 NFASC PNPLA8 GASK1B JUN CENPC MAP2K6 FIRRM ENY2 TTC19 PPP1R3F CNST ESR1 CDK5RAP2 CEMIP2 SESTD1 DRC9 MGLL NUDCD2 REG3G ADIPOR2 MMS22L FOXP1 UACA SLC7A11 SDR16C5 SRP19 AKAP3 STK31 MTM1 PSMB2 SEC63 ME3 LRATD2 GULP1 GABARAPL1 MARCKS THBS2 PCDH9 RAPGEF6 SDC1 WRN TFDP3 NCOA2 LNPK NUBP1 MTERF3 FIGN SPIN1 ETS1 TFE3 STK32C EPHB3 TNFRSF1A AGR2 MCF2L2 RSPH3 SIRT5 SPARCL1 CORO1C DMXL1 TMEM267 LRAT LIPH HDAC2 TMEM38B TNFSF15 LHX9 TMEM61 RABGGTB DNAH14 DET1 B3GALT9 LANCL2 CDH9 TMCO1 AFDN SLC46A2 HTR1B E2F3 MFSD6 FOXO3 NRDC ELAPOR2 ZNF311 TAOK3 TTC32 ZNF713 FBXO5 ZNF519 SPEF2 VSTM2A STK40 OTUB2 RFC3 AASDH SAMD13 RSBN1 CCDC150 USP14 TSLIG3A EMD NTN4 PNN NEUROD1
Column: Table_2.xlsx-subcluster1-GENE_NAME
Caption: peak frequency in KYSE-30 versus HET-1A cells was calculated and ranked (Figure 2C and **Table S2**)  Gene ranking in each subcluster in ATAC-seq data  Click here for additional data file

Genes (331): ACAP3 ARFGEF2 UNC5B JMJD8 GALNT17 ATG4B POLR3K FGF22 UBE2G1 SLC6A19 CEBPB STK25 NAT10 APOBEC3A_B PPDPF PEX10 GMEB2 CDC34 ZNF595 LEMD2 CYP2D7 LMTK3 DUSP23 DLGAP1 UBE2QL1 SNTB1 KMT5B GLI2 OBSL1 NELFCD PLCG1 PLEKHG4B KCNB1 ZNF556 TEKT5 CABLES2 GALNT1 CAPRIN1 LDLRAP1 COMMD9 RTP5 CCDC177 LRRC1 SLC7A6 ING5 PRDM11 MIB2 COL7A1 LMF1 MCRIP2 KLF13 LSM14B EDN2 DENND6B LPAR2 GPC1 GPX2 HIP1 ARHGAP33 ZHX3 HP1BP3 BOK REXO1 NECTIN4 KIAA0825 LLGL2 TMEM250 CC2D1A UNKL AGPAT2 FOS MYO1C CPSF1 PFN1 NMNAT3 PTP4A1 EXT1 SLAMF8 ATF3 GRB10 FGF4 PITPNA TNS2 TRIM65 C1QL1 ATG16L2 SP6 CYFIP1 HRAS CLIP3 CHST1 MMP7 MTCL2 ACKR3 PLEKHG4 CCND1 PEDS1 MED30 GBX2 CLUH NACC2 SYNJ2 DLGAP4 SBNO1 HOXB6 ZBTB7A LPCAT1 NDUFS6 TAF4 DYNLL2 CDC42BPB SPTB KDELR3 ARID3A GLIPR2 RHBG MAPT FAM20C EPB41 TFCP2L1 ABHD15 DPEP2 POFUT1 ANKRD13D PLCB2 SPTBN5 KCNC4 MRGPRF CD44 TRIM44 SKI PDF AHRR ASPSCR1 TRAF6 CCDC102A ANO1 PDCD1 LTB4R YAP1 NXN FGF11 RILP APLP1 PREX1 LDLRAD3 CHD6 LRRC10B CMBL SLC8A3 LIAT1 DRAP1 RNF123 TRPS1 RASIP1 RPP25 FJX1 KLF16 CDH3 IRX2 PAMR1 ZNF219 NIPA1 TNFRSF6B SBNO2 SEMA3F SPINT1 SULF2 BCAR1 YTHDF1 EIF4H PRR5L ABHD17A MRGPRD CSNK1G2 KCNN1 SNAI1 CROCC MMP8 DTYMK SNAI3 FA2H SDK1 NGFR RNF223 NUP210 PIGZ CYLD ACOT13 CLMB TBC1D3 C20orf204 APC2 CDC42BPG EVX1 TEAD3 ELF5 MIDN SLC7A5 TPCN2 C11orf91 FOXC1 PTTG1IP BIRC3 KLC1 NAGLU SLC30A8 MYEOV KANK3 NRARP FOXRED2 JAK3 LY86 FCHSD2 GPR146 CARM1 PLXNA1 FBXO41 RAB11FIP3 RGS6 GJD3 IDNK SLC1A2 N4BP3 CMIP DIDO1 SS18L1 GATA5 ACOT11 ZMIZ2 PPP1CA RTN4RL1 TMEM216 MTHFD1L ABTB2 ARRDC1 LRRC4C DLG4 DUOX1 EME2 MYO1G BHLHE23 DACT2 POLR2L KCNG1 ADCYAP1 SNED1 GCHFR MAFB MNT ZNF276 NUDT14 MAB21L4 OR6S1 TMX1 P3H4 ALG12 TPPP MTFR1L MRGBP ARFRP1 ENTPD2 SH2B2 NR2F2 CDC42EP2 ZBTB7C GAL3ST2 CLCN7 NHLRC4 TESMIN TP53I11 TMC6 ADAT3 RCCD1 LTO1 PTGIS FGF3 PTPN14 FADS3 NEURL1B TNFRSF11B BOP1 ANKRD63 SMOC1 AUTS2 CHLSN LRRC73 PDXK POLL NFAM1 SMOC2 HAPLN3 PTMA TFEB KLF1 FZR1 RPUSD1 GRAMD1A TBCD KCNQ2 TUBB3 CPT1A STAT5A RAMP3 SLC25A29 L3MBTL1 PROCR SLC22A11 GRID2IP AIP PLD2 KIF1C GFER RNF166 DNAJC5 NTN1 NDE1 MMP14 MAP3K1 CHKA NRM MMP1 EHF PDHX MYBPC2 IGFBP3 MAPK8IP1 GRM4 DMAC2L SPG7 NXPH3
Column: Table_2.xlsx-subcluster2-GENE_NAME
Caption: peak frequency in KYSE-30 versus HET-1A cells was calculated and ranked (Figure 2C and **Table S2**)  Gene ranking in each subcluster in ATAC-seq data  Click here for additional data file

Genes (502): ZHX2 POGZ NSMCE2 MRPL9 TMEM200A ZNF24 PCMT1 SLC46A3 CCT5 CD22 EEF2K HIVEP3 NR1H2 PLCD1 MRPL21 PCCA CDKL1 SLC38A2 OTULIN UTRN FLNA SNRPD1 ZNF469 ZDHHC11 NTNG2 CLTA DDR2 POU5F1B ARMH3 RUBCN RNF187 RPL37A CAPNS1 ZDHHC14 CHIT1 FRMD6 SHANK3 RMC1 FGF19 CHD5 PRICKLE3 FER1L6 MED30 IFNGR1 RGL2 KMT2B MPC1 INSIG1 ARHGEF11 GNG2 PGR TATDN1 GMPR TRIB1 PTP4A1 MYO10 SMOC2 TGIF1 KLHL38 IRF4 ATP2B4 MMP8 NIT1 ZNF678 EGFLAM IRAK1BP1 PCSK6 RAPGEF4 ENOSF1 GHR PKIB ANXA13 TOR1A GTF2H5 IYD KLF15 STOX2 DRC9 COL14A1 POPDC1 AKAP12 DTNA ATG16L1 CDH15 CETN1 YIPF3 HACE1 KHDC1 GSN KCTD20 ATP1A2 MTUS2 IRX3 ENDOD1 GREB1L NKD2 DHRS12 ZPLD1 KALRN NDC80 AGPAT4 MAF CPT1A ALDH8A1 KIFC3 FST TBC1D3 SLC26A9 SNTB1 MARK2 SLC30A1 HPN FHOD3 CCN2 QRFP ADAMTS16 KLF4 PUM2 GRWD1 EIF3H SACK1A CLDN23 FURIN PDE7B SNN LMLN CCL28 PDE9A FADD PDE11A SPACA3 ALDH1A3 PDLIM3 PHLDA3 SLC30A8 TBC1D31 SULT2B1 SASH1 CCND1 RAI14 ITLN2 PC SNX25 CDH9 FGF4 TPCN2 SV2B PDZD2 IL24 SCAF8 MYEOV AOPEP ICA1L EMILIN2 VGLL1 TMEM260 SELENOP SMPDL3A SNX3 SMLR1 LPIN2 TARS1 KRT39 COX6B1 LYPD1 GRIPAP1 DCTD KRTAP5-9 ECHDC1 PYDC2 MRPL2 ESCO1 DROSHA TFAP2B ERO1A MMP7 YES1 BIRC3 PYDC1 ABRACL TOB1 SHANK2 IL7R C11orf91 TMEM123 HS1BP3 LAPTM4A MAP3K5 SEMA5A ANKRD29 LRRC4C PLEKHA6 SAMD3 H6PD RSPH4A COL12A1 RUVBL1 PLCG2 DLG1 LTBP2 FERMT2 RNF168 GPD2 OBSCN TULP4 BCOR MMP12 INO80C RANBP3L FAT1 TNS3 GRIN2D COG7 GJA1 RHOB TTC39C ATP5MGL TMX1 POTEM DLGAP1 DACT2 MTHFD1L OPTC PLEKHG4B GPR155 SUB1 OSBPL1A PNPT1 WDR12 ELF3 ESR1 MYB ALDH3B2 PTPRU EBF1 CRIP3 ZNF462 RAB32 SIM1 CEP126 KHDC1L FBXO32 CRTC2 PRDM9 COLEC10 SAMD12 OPRK1 USP14 SPP2 NKAIN2 PPFIA1 CELSR1 ENAH CCDC152 KRTAP5-10 IGFN1 MAP3K4 DHCR7 UTP23 GNPAT FGF3 MYCN RETREG1 THOC1 KRTAP9-2 PLAGL1 TMEM65 ARG1 OR6S1 MUC20 MAL2 ADGRF1 IGF1R NECTIN4 ZNF396 LTO1 TDRKH UBAP2 CAPN9 NF1 MRPS30 MTBP HAS2 PNRC1 MMP3 ARF1 THBS2 ZNF397 CFAP20DC RAP1GAP CD47 EPM2A PQBP1 MRPL13 ZNF507 TOP6BL MTSS1 RUNX2 WNT9A MARCHF6 KRTAP5-8 NLRP12 CTTN CD96 ANXA1 APOD CEP72 ARID1B TNRC6A IL20RA SLC6A19 CCDC110 THEM4 BCKDHB ALKBH6 BASP1 MYH14 SYNE1 TBC1D25 AARD ZNF559-ZNF177 COLEC12 ARF6 IGFLR1 CSTA IRF2 DACT1 DHDH DMRT2 SLC45A1 CNTRL TMEM87B TRIML1 BTBD9 ADAMTS17 TTYH1 MARCHF11 TENT4A TNFRSF11B PRR5L TCEA1 METTL4 MEI1 MTFR2 CBFA2T3 TMEM181 CCNYL1 MMP10 GSDMD NPR3 MYL12B CNTN5 RAPGEF2 DYNLT1 CDKN2AIP CTNND2 SMCHD1 KLF7 SCML4 NF2 ARHGAP42 NBPF3 MYOM1 SLC35F3 SLC12A7 ANO1 BRD9 PEX7 FRMD4B ANKH KRTAP5-7 KIF25 OSR1 GATA6 RAD21 LRATD2 TRAPPC11 FRMD1 TERT RYBP MRGPRF DERL1 BDH1 OPN5 SLC39A6 ARRDC4 SLC6A3 SORBS2 CTSV TMEM63A MOCOS ELP2 PLIN2 PELI2 C6 MTNR1A FFAR1 ARHGEF7 RASSF5 YAP1 MIB1 PPM1E RND3 GALNT1 ETV2 ACSL1 TIAM2 ABAT CDH6 LYN B4GALNT2 RAB4A TRPS1 LAGE3 DSE ARHGAP18 TRIO SLC35D4 ZFP42 CTAGE1 PRR5 HRH4 TRPC6 LATS1 SLC22A3 IRX4 VEGFC CAPN2 ADCYAP1 CLUL1 RGPD3 ZSCAN30 SGK1 TNFAIP3 FBXO3 ENPP2 TSHZ3 RAG2 NADSYN1 TPBG ECE1 MYL12A PAFAH2 G6PC3 MTTP RPRD1A CABLES1 ICE1 QKI KRTAP5-11 RPTN MAPRE2 ZNF565 ING2 FFAR2 SLCO3A1 BIRC2 ZNF536 PXDC1 TTC23L EXT1 CITED2 PARP15 C18orf21 RREB1 KRT32 SYTL3 CFAP300 UBE2QL1 ATXN10 CUL7 MMP20 SUMO1 CD34 TPPP CDH18 MYC PTPRK DRC11 OTULINL RELL2 STMN4 ANKRD33B RPS6KA2 LIFR RIN2 PLEKHG1 DAP COL27A1 ABCC4 PDCD6 HELT ADAT2 MTRF1L SIPA1L2 COX7A1 XRCC5 MUC4 SPATS2L CACNG8 DNAH5 HDDC2
Column: Table_2.xlsx-subcluster3-GENE_NAME
Caption: peak frequency in KYSE-30 versus HET-1A cells was calculated and ranked (Figure 2C and **Table S2**)  Gene ranking in each subcluster in ATAC-seq data  Click here for additional data file

Genes (175): NEU4 UHRF2 KCNK2 CHLSN SCCPDH FAM131A DMRTA1 SCAND3 ATG9B PROSER2 MRNIP ADAMTS2 ZNF787 CKB ATG16L2 BICRA N4BP3 IGSF9B GPX6 MLANA RIPOR2 CAMK1 UNCX RIC1 JAM3 SLC2A13 FRMD4A SLC30A9 RPL14 TPPP3 TPD52L3 DDR1 TPST1 RCN1 MTA1 DMAC1 H4C4 MBD3 TRIM38 YKT6 GARIN4 ST7 CEBPA FOXL2 ACAA2 PPP2R5A MKNK2 NIPA2 H4C5 OR2V1 TUBGCP5 SLC33A2 GPR137B RPS6KC1 ADSS1 CELSR2 FLVCR1 IPMK CD6 GTF2IRD1 CDKN2B ERMP1 IMPA2 H3C2 AUTS2 NHLH2 KDM2B EHF RLN1 PDE2A TRIM26 SQSTM1 MAP1LC3A ZNF470 ATF3 PROX1 PTPN14 NR4A2 CD274 PDPR AKNAD1 ADRA2B IGLL5 PTPRJ WNT2 ESRRG H2AC8 FIGNL1 KDM4C EPB41L1 NFE2L3 P2RY2 FAM90A1 NIPA1 SMARCD3 DHX32 CLEC18B SCGB3A1 TMEM33 LYPD6 NSL1 KLHDC4 LAYN MEST INSL4 NENF BATF3 HFE SEMA4C MGAT1 PLGRKT H2AC7 RUNX1 PDXP PDGFA PDCD1LG2 CENPF SPRY3 PDE4DIP SCARF2 TSR3 ANGEL2 SLC15A4 OR2V2 B3GAT1 IL33 ANKRD30BL BCAR3 CARMIL3 DSN1 ZNF800 ANKRD52 ALDH5A1 VPS26B ALDH1A1 DLL3 QSER1 CYFIP1 PACSIN3 H2BC9 ADGRB1 RANBP6 TENT5C PTPRD SORT1 H3C10 BEND4 HYAL4 DBN1 H1-3 KCTD3 ARF5 CTTNBP2 FRG1 KIF26B IL10RA DUSP7 OXTR GLDC RNF223 ACHE PACC1 H4C2 SMYD2 NBPF8 SNRPN H1-5 WNT16 KCNA10 BAGE3 SPATA19 TTC34 IRF2BP2 BCAR1 RLN2
Column: Table_2.xlsx-subcluster4-GENE_NAME
Caption: peak frequency in KYSE-30 versus HET-1A cells was calculated and ranked (Figure 2C and **Table S2**)  Gene ranking in each subcluster in ATAC-seq data  Click here for additional data file

Paper: PMC8554337
